Paper: PMC6773876
Gene lists read by software from the paper's tables and supplementary files (Rummagene). Names were converted to human gene symbols, whatever the organism studied; row order is not kept.

Column: DataSheet_1.xlsx-RA_-_DEGs-Gene_symbol
Caption: expression statistics for all probes and after filtering (lists of DEGs), are provided in **Supplementary Data Sheet 1**  The results of differential expression analyses for RA, CRC and PCa, prior to filtering (differential expression statistics for all probes) and after filtering (lists of DEGs)  Click here for additional data file
Genes (569): AASDHPPT ABCA1 ABCF1 ABL1 ACOT13 ACTB ACTG1 ADA ADA2 ADARB1 ADCY7 ADGRG5 AFF4 AGK AGPAT2 AHCYL2 AIF1 AIMP2 AKNA AKR7A2 ALDH9A1 ALG13 ALG9 ALKBH5 ANAPC1 ANKHD1 ANKRD13D ANKRD22 ANXA1 ANXA5 ANXA7 AP2B1 AP3D1 AP4B1 AP5B1 APEH APEX2 APLP1 ARF1 ARG1 ARHGAP17 ARID1A ARIH2 ASAP1 ASPSCR1 ATIC ATP2A2 ATP5F1E ATP5IF1 ATP5MC2 ATP5ME ATP5MJ ATP5PF ATP6V0E1 ATP6V0E2 ATP6V1D BAG4 BCL11B BCL9L BET1L BHLHE40 BICDL1 BICRA BLOC1S1 BLOC1S4 BMX BRD7 BRD9 BTBD2 BTN3A3 BUD31 C1orf174 C2CD2 C2orf68 C6orf136 CA4 CALM1 CALM3 CAMP CAPRIN1 CARD11 CBX3 CCDC102A CCDC92 CCNC CD37 CD74 CD81 CD96 CDC37 CDKN1C CDR2 CENPB CEP85 CFL1 CIMIP5 CITED4 CKAP4 CKB CKLF CLASP2 CLDN9 CLEC10A CLEC2D CLEC4D CMTM7 CNDP2 CNOT11 CNTNAP1 COMMD6 COMT COPS5 COPS7B COX6A1 COX7A2 COX7C CPEB3 CRACR2B CREB1 CRELD2 CRKL CRLF3 CRY1 CSNK2A2 CSTA CTCF CX3CR1 CXCR3 CYSTM1 DAGLA DAZAP1 DAZAP2 DBI DCANP1 DCK DCTD DDIT3 DDOST DDX23 DDX24 DDX47 DDX54 DFFB DGAT1 DNAAF5 DNAJA3 DNAJC27 DNMT1 DOCK10 DOCK9 DPH3 DPY30 DSTN DUSP5 DYNC1H1 DYNLT1 E4F1 ECH1 ECHDC2 ECHS1 EDEM1 EEF2 EEF2K EIF2B1 EIF2S3 EIF4A3 ELOB ELP3 EP400 ERBIN ERH ETS1 EVL EWSR1 F5 FAF2 FAM110A FAM43A FASLG FBXL12 FBXO21 FBXW4 FEZ1 FNBP1 FNTA FOXJ3 FRMD8 FRS3 FUCA1 FXYD5 GAK GALNT4 GAPDH GARRE1 GATA2 GATA3 GDPD3 GEMIN4 GHITM GID8 GIMAP6 GLRX GMDS GMFG GNB1 GNE GORASP2 GOT1 GSE1 GSTO1 GTF2B GTF2H5 H2AJ HADH HDAC1 HEATR5B HELB HERC1 HK3 HLA-DPA1 HMCES HMGB2 HMGCL HMGN2 HNMT HNRNPA1 HNRNPAB HNRNPD HNRNPDL HNRNPH1 HNRNPR HP HPS3 HPS6 HSBP1 IARS1 IFT20 IGBP1 IKBKB IL10RA IL27RA IL2RB ILF3 IMP3 ING4 INTS9 IRAK2 IRF1 IST1 ITGB1 JADE1 JAK1 JMJD8 JOSD1 KCTD20 KCTD5 KDM1A KDM2B KLF10 KLF13 KLF2 KLHL3 KLHL36 KLHL6 LCP2 LEO1 LHFPL2 LPIN1 LRRC8C LRRFIP1 LSM10 LSM3 LTO1 LY96 MAGED1 MAP4K1 MARCKSL1 MAT2B MBOAT2 MCEMP1 MDFIC MDH2 MED24 MED29 METAP1 MFNG MICAL1 MIDEAS MIF4GD MIPEP MLH1 MLLT6 MMP9 MOAP1 MRI1 MRPL33 MRPL49 MRPS18C MS4A7 MTARC1 MTMR12 MTOR MTRFR MUTYH MXD3 MXD4 MYL6 MYL6B MYOF NAA38 NBEAL2 NCF4 NCOA6 NDUFA1 NDUFB3 NFATC3 NHERF1 NKTR NOA1 NOAZFP NOL9 NRDC NTNG2 NUDT9 NUFIP2 NUP214 NUP62 NUP93 OPN3 ORM1 ORM2 OTULIN PACSIN1 PAFAH1B1 PARP1 PARP6 PAXIP1 PCBP1 PDHA1 PDHB PDIA4 PDXP PFDN5 PFN1 PGLYRP1 PGRMC2 PHACTR4 PHF19 PHRF1 PIAS3 PIGT PIK3R4 PITPNB PLAGL2 POFUT1 POLD2 POLE4 PPP1R16B PPP2R3C PRAG1 PRKCH PRKCQ PRPSAP1 PRPSAP2 PSMB10 PSMD7 PSMG2 PTBP1 PTPRA PTRH2 PUF60 PUS1 PYCR2 PYHIN1 QDPR QSOX2 RAB11FIP3 RAB24 RAB9A RABL2B RAD17 RALGDS RANGAP1 RASA3 RASAL3 RBL2 RBM14 RBP7 RCC2 RETN RFTN1 RING1 RIPOR1 RMDN3 RNASE2 RNASE3 RNF144A RNF214 RNF216 RNF34 RNPS1 RPA1 RPL26 RPL31 RPL39 RPLP2 RPS24 RPUSD2 RRAGD RRS1 RTN3 RUNX3 RUSF1 RXYLT1 S100A12 S100A8 S100A9 S100P S1PR1 SAMD3 SAMD4B SARNP SAXO6 SBF1 SBK1 SCRIB SEC22C SEPTIN9 SF3B2 SF3B6 SFSWAP SH2B3 SH2D2A SH3BP5L SHMT1 SIDT1 SIMC1 SIN3A SLBP SLC11A1 SLC16A11 SLC22A17 SLC23A2 SLC25A3 SLC25A5 SLC26A8 SLC41A3 SLC45A3 SLC46A2 SLC52A2 SLFN13 SLIRP SLPI SMAD7 SMARCA4 SMARCAL1 SNAP23 SNRPB SNU13 SON SOX13 SPECC1L SPG7 SPOCK2 SRF SRP54 SRPK1 SRRM1 SRSF5 SRSF8 ST6GAL1 STIM2 STK25 STK38 STX10 STX2 STX6 SUGP2 SUMO3 SYPL1 TAF15 TAF1L TAF4 TAMM41 TBC1D31 TBC1D9B TCTN3 TELO2 TENT4A TEX261 TFF3 TFG TGIF2 THAP11 THEM6 TICAM1 TIMM8B TJAP1 TLR5 TLR6 TM9SF4 TMA7 TMCC3 TMEM109 TMEM131 TMEM43 TMEM94 TNFAIP6 TNPO1 TOR1A TPPP3 TRIM51 TRIP12 TRRAP TSHZ1 TSPYL1 TSR2 TTC21B TTF2 TUBB TXLNA TXLNG TXN U2AF2 UBAC2 UBE2G1 UBE2I UBIAD1 UBL5 UQCRQ USP11 UTRN UVRAG VDAC1 VPS25 VPS26C VPS9D1 WDR11 WDR33 WDR37 WDR4 WDR45B WDR54 WDR59 WRNIP1 XPC XPNPEP1 XYLT2 YARS1 YEATS2 ZC3H7A ZCCHC14 ZDHHC8 ZFAND2B ZFAND5 ZFP36 ZMIZ1 ZMYND8 ZNF148 ZNF207 ZNF212 ZNF217 ZNF296 ZNF317 ZNF319 ZNF664 ZNF696 ZSCAN21 ZZEF1

Column: DataSheet_1.xlsx-CRC_-_DEGs-Gene_symbol
Genes (1307): A2M A4GALT AASDH ABAT ABCD3 ABCG2 ABHD5 ABI2 ABI3BP ABLIM1 ACAA1 ACAA2 ACADM ACADS ACADSB ACAP2 ACAT1 ACAT2 ACE2 ACHE ACKR1 ACKR3 ACOT13 ACOX1 ACP3 ACTA2 ACTG2 ACTN1 ACVR1C ADAM33 ADAMTS1 ADAMTS5 ADAMTS6 ADAMTSL4 ADARB1 ADCY6 ADCYAP1 ADGRA2 ADGRG7 ADGRL2 ADH1B ADH6 ADIPOQ ADRB1 AEBP1 AFG3L2 AGPS AGT AGTR1 AHCYL2 AHNAK2 AIFM2 AK2 AKAP12 AKAP9 AKR1B10 AKR1C3 ALDH18A1 ALDH3A2 ALDH6A1 ALDH7A1 ALG14 ALPK1 AMIGO2 AMOTL1 AMOTL2 ANGPTL1 ANGPTL2 ANK2 ANK3 ANKRD28 ANO6 ANTXR1 ANXA1 ANXA13 ANXA4 ANXA5 ANXA6 AOC3 AP1AR AP1M1 AP1S2 APBA2 APBB1 APLP2 APOBEC1 APOD APOL6 APOLD1 ARFGEF1 ARFIP1 ARGLU1 ARHGAP18 ARHGAP26 ARHGAP29 ARHGAP31 ARHGAP32 ARHGAP44 ARHGDIB ARHGEF26 ARHGEF3 ARID5B ARL4D ARL5B ARMCX1 ARMCX2 ARPC4 ASAP1 ASAP3 ASB2 ASMTL ASPN ASXL3 ATF3 ATP1A2 ATP23 ATP2B4 ATP5IF1 ATP5MC3 ATP6V1D ATP8A1 AUH AVIL AVL9 AVPR1A AXDND1 AXL B3GALT5 B4GALNT2 BAG2 BCAM BCAT1 BCHE BCKDHB BCL2L15 BDH1 BEX1 BGN BHLHE22 BHLHE40 BHMT2 BKGD BLVRA BMAL1 BNC2 BNIP2 BNIP3 BOC BPHL BPNT1 BRPF3 BSG BTG2 C11orf96 C14orf132 C16orf89 C1R C1S C1orf198 C1orf54 C2CD5 C3 C4orf33 C5orf63 C7 C9orf40 CA12 CACNA2D1 CADM1 CADM3 CALB2 CALD1 CALHM2 CALML4 CAMSAP2 CAMTA1 CAND2 CAP2 CAPN6 CARS2 CASK CASP3 CASQ2 CAST CAV1 CAV2 CAVIN1 CAVIN2 CAVIN3 CBR4 CCDC186 CCDC3 CCDC50 CCDC80 CCDC88A CCL2 CCN1 CCN2 CCNE1 CD248 CD2AP CD34 CD81 CD93 CDC14B CDC42 CDH19 CDH6 CDK14 CDKN1C CDO1 CEBPB CEBPD CEBPG CELF2 CEP70 CEP85L CEP89 CES3 CFAP91 CFL2 CH25H CHODL CHRDL1 CHRDL2 CHRNA3 CHST15 CILP CIRBP CLCN3 CLDN11 CLIP3 CLIP4 CLMN CLMP CLSTN3 CLU CLYBL CMAS CMBL CMTR2 CNN1 CNPPD1 CNR1 CNRIP1 CNTN1 COL12A1 COL14A1 COL15A1 COL16A1 COL18A1 COL1A1 COL1A2 COL28A1 COL4A1 COL4A2 COL5A2 COL6A1 COL6A2 COL6A3 COL8A1 COLEC12 CORO2A COX5A COX7A1 CPD CPEB1 CPEB3 CPLX2 CPT2 CRIP2 CRISP2 CRISPLD1 CRISPLD2 CRTAP CRTC3 CRYAB CRYL1 CSRP2 CSTF2 CTH CTNNA2 CTNNAL1 CTSB CTSK CTSV CWH43 CX3CL1 CXCL12 CXCR4 CXXC5 CYB5R3 CYBRD1 CYCS CYP1B1 CYP2B6 CYP2C18 CYP2C9 CYP4F11 CYP4F2 CYP4F3 CYRIA CYTH3 DAAM2 DACT3 DBI DBN1 DCHS1 DCLK1 DCN DDC DDR2 DECR1 DEGS1 DENND5A DERA DES DHRSX DIP2C DIPK1A DIPK2B DKK3 DLC1 DMD DNAAF9 DNAH17 DNAI4 DNAJB12 DNAJB5 DNAJC18 DNER DORIP1 DPT DPYSL2 DPYSL3 DSC2 DTNA DTX3 DUSP1 DUSP10 DUSP6 DYRK2 DYSF DZIP1 EAF1 EAPP EBF1 ECHS1 ECRG4 ECSCR ECT2 EDEM3 EDNRA EED EFCAB11 EFEMP1 EFEMP2 EFHD1 EFS EGFL7 EGLN1 EGR1 EGR2 EHD2 EHF EHHADH EIF1 EIF4EBP2 EIF5A2 ELAVL4 ELK3 ELMOD2 ELN EMCN EML1 EMP3 ENAH ENO2 ENPP1 ENPP3 EPB41L4B EPB41L5 ERAP1 ERMP1 ERO1A ESRP1 ETFA ETFDH ETHE1 ETNK1 ETV1 ETV5 EVC2 F8 FAABTP FABP4 FAHD1 FAIM2 FAM107A FAM120A FAM120AOS FAM135B FAM13C FAM162A FAM162B FAM171B FAM199X FANCB FAR2 FARP1 FARP2 FBLN1 FBLN5 FBN1 FBXL2 FBXL20 FDX1 FERMT1 FERMT2 FEZ1 FGF13 FGF2 FGF7 FGFR1 FGL2 FHL1 FHL5 FHOD3 FILIP1 FILIP1L FKBP5 FLNA FLNB FLVCR1 FLYWCH1 FMN1 FMO1 FMO5 FN1 FOS FOSB FOXP1 FOXRED2 FPGT FRAS1 FRAT2 FRYL FSCN1 FSTL1 FXYD1 FXYD6 FYN FZD4 G0S2 G6PC1 GABBR1 GAL GALM GALNT15 GANC GAP43 GAREM1 GARNL3 GAS1 GAS7 GASK1B GATA4 GBA3 GBP4 GBP6 GCNT1 GDAP1 GDPD5 GEM GFPT2 GFRA1 GGTA1 GHITM GIMAP8 GJA4 GJC1 GK GLI3 GLIS2 GLT8D2 GLTP GMFB GNAI2 GNAO1 GNB4 GNG11 GNG7 GPC6 GPD2 GPM6B GPNMB GPR176 GPX3 GRAMD1C GRAMD2B GREM1 GREM2 GRID1 GRK5 GSTM5 GSTZ1 GUCY1A1 GUCY1A2 GUCY1B1 GYPC H2BC9 HABP4 HADH HADHA HBEGF HCCS HDAC9 HDGFL3 HDLBP HEATR5A HECTD2 HEG1 HES4 HEXIM2 HGF HHEX HHLA2 HIBCH HIC1 HLF HMGCL HMGCR HMGCS2 HMMR HMOX1 HNMT HNRNPDL HOOK1 HOXB6 HOXB7 HOXB8 HPGD HR HSD17B14 HSD17B4 HSPB6 HSPB7 HSPB8 HTATIP2 HTRA1 ICAM2 ID4 IDH1 IDS IER2 IFITM2 IFITM3 IFT74 IGF1 IGFBP5 IGFBP7 IL13RA1 IL20RA INA INSR IQGAP2 IRAG1 ISLR ITFG1 ITGA1 ITGA2 ITGA5 ITGA7 ITGA9 ITGB1BP1 ITGBL1 ITIH5 ITM2A ITPKB ITPR1 JAM2 JCAD JDP2 JUN JUNB JUND KANK2 KCNA2 KCNAB1 KCND3 KCNE4 KCNG2 KCNH2 KCNIP4 KCNMA1 KCNMB1 KCNMB4 KCNN3 KCNT2 KCTD12 KIF5A KIF5C KIFAP3 KIRREL1 KLB KLC1 KLF10 KLF11 KLF17 KLF2 KLF7 KLHDC8B KLHL22 KLHL24 KLHL29 KMT2A KRT24 L1CAM LACTB LAMA4 LAMB2 LAMC1 LAMTOR3 LARP6 LASP1NB LATS2 LCAT LDB3 LDHC LDHD LDOC1 LGALS1 LGALS8 LGI1 LHFPL6 LIAS LIFR LIMA1 LINS1 LIX1L LMO2 LMO3 LMO4 LMOD1 LOC728392 LOXL1 LPAR1 LPCAT1 LPIN2 LRCH1 LRFN5 LRRC15 LRRC4C LRRK2 LSAMP LUM LYVE1 LZIC LZTS2 MACF1 MAGEH1 MAL MAMDC2 MAOA MAOB MAP1B MAP2 MAP3K20 MAP3K3 MAP3K9 MAP4 MAP7 MARCHF8 MARK2 MARK4 MAVS MCAM MCCC2 MCTP2 MDH2 ME2 MEAK7 MED14 MEIS1 MEIS2 MEOX2 MEP1B MESP1 METAP2 MEX3B MFAP5 MFSD11 MGAT4A MGP MGST1 MIER1 MIER3 MIPEP MITF MLEC MLLT11 MMP19 MMRN1 MMUT MN1 MOCOS MPC1 MPC2 MPDZ MRAS MRC2 MREG MRGPRF MRPS25 MRPS5 MRRF MRS2 MSH6 MSN MSRB3 MTARC1 MTCH2 MTHFD2L MTM1 MXRA7 MYADM MYH10 MYH11 MYL9 MYLK MYO1D MYO6 MYOC MYOCD MYOF MYORG NAP1L3 NAP1L5 NAPEPLD NAT2 NAV3 NBEA NCAM1 NCDN NDFIP2 NDRG1 NDRG4 NDUFA10 NDUFC1 NDUFS1 NDUFS2 NEFH NEFL NEFM NEGR1 NEK2 NEK3 NES NETO2 NEXN NFASC NFATC2 NFATC4 NFIA NFIC NGLY1 NHSL2 NIBAN1 NID1 NIPSNAP3A NKX2-1 NKX3-2 NLK NLN NMNAT1 NOL4L NOTCH3 NPR1 NPY2R NQO1 NR1H4 NR2F1 NR2F2 NR4A1 NR4A2 NRN1 NRP2 NRXN3 NSG2 NSUN3 NT5C3A NT5DC1 NUAK1 NUDT15 NUDT3 NXN NXPE1 OARD1 OAS1 OCLN OGFRL1 OGN OLFM1 OLFML3 OMD OR51B5 ORC2 OSMR OSR1 OSR2 P2RY14 PAK1 PALD1 PALLD PALMD PALS1 PAM PANK3 PANX1 PAPSS2 PARD6G PARP10 PARP4 PARP8 PARVB PATJ PAWR PAX8 PBLD PBX3 PCBP4 PCCA PCCB PCDH7 PCDH9 PCDHGA3 PCOLCE PCOLCE2 PCSK2 PCTP PDCD6IP PDE1A PDE2A PDE6A PDGFB PDGFRB PDHA1 PDLIM3 PDLIM7 PDP1 PDSS2 PDZD8 PDZRN3 PDZRN4 PEA15 PECAM1 PEG10 PEG3 PEX11A PFKFB2 PGGT1B PGM1 PGM5 PGPEP1 PHACTR4 PHF10 PHF19 PHGDH PHKB PHLDA1 PHLDA3 PHLDB2 PHOSPHO2 PHOX2B PHYH PHYHD1 PI15 PIAS3 PIGF PIGO PIGV PIP4K2A PIP4K2B PIRT PKP2 PLA1A PLA2G5 PLAC9 PLCD3 PLCL2 PLD1 PLEKHB1 PLEKHB2 PLIN5 PLK3 PLN PLOD2 PLP1 PLPP3 PLS3 PMP22 PNMA1 PNMA2 PNRC1 POC1B POF1B POPDC1 POU3F3 PPARA PPCS PPIP5K2 PPM1A PPM1F PPP1R12B PPP1R15A PPP1R1A PPP2CA PPP3R1 PPT1 PRDM16 PRELP PRIMA1 PRKACB PRKAR2B PRLR PRNP PRPF18 PRPH PRRC1 PRRX1 PRXL2A PSD3 PSIP1 PTBP3 PTCHD4 PTGDS PTGER3 PTGFR PTGIS PTGR1 PTGR2 PTGS2 PTPN14 PTPRM PTPRS PXDC1 PXMP2 QKI R3HCC1L RAB23 RAB27B RAB31 RAB3C RAC1 RAD50 RAD51B RAI1 RAI2 RALA RALGPS1 RARRES2 RASGRP4 RASL12 RASSF8 RASSF9 RBKS RBM24 RBM47 RBMS1 RBMS3 RBPMS RBPMS2 RCAN2 RCOR1 RDH10 RDX RECK REEP1 RELN RERG RERGL RETSAT RFK RFTN1 RGCC RGL1 RGMA RGS1 RGS2 RGS4 RGS5 RHBDL2 RHOB RHOJ RHOQ RIDA RILPL1 RIMKLB RIOK3 RIPOR1 RMND5A RNF150 RNF170 RNF180 RNF216 RNFT1 RO60 ROR1 ROR2 RPS6KA2 RPS6KA6 RRAD RSBN1 RSPH1 RSPO3 RSRP1 RTN1 RTN2 RUNX1T1 RYR3 S100A4 S100B S1PR1 S1PR3 SAMD4A SAMHD1 SASH1 SAYSD1 SBSPON SCD SCG2 SCGN SCIN SCN11A SCN3B SCN7A SCO1 SCRN1 SCYL2 SDC2 SDHA SDSL SEC22C SELENOI SELENOM SEMA3G SEPHS2 SEPSECS SEPTIN7 SERPINA3 SERPINA6 SERPINF1 SERPING1 SERPINI1 SETBP1 SETD7 SFRP1 SFRP2 SFXN1 SFXN3 SGCE SGTB SH2D4A SH3BGRL SH3BP5 SH3PXD2B SHD SHE SHISA3 SHISAL2A SHROOM2 SIK1 SIPA1L1 SIRPA SKI SLC16A1 SLC16A4 SLC16A5 SLC17A7 SLC23A1 SLC25A13 SLC25A24 SLC25A33 SLC25A43 SLC25A5 SLC29A1 SLC2A13 SLC2A3 SLC30A9 SLC35A2 SLC35A3 SLC35F1 SLC35F5 SLC35G1 SLC38A2 SLC38A4 SLC39A11 SLC43A3 SLC44A1 SLC44A3 SLC4A7 SLC51A SLC9A7 SLFN5 SLIT2 SLIT3 SMAP1 SMG7 SMLR1 SNAI3 SNAP25 SNCA SNCAIP SNX13 SNX24 SNX30 SNX7 SOCS3 SORBS1 SORBS2 SOX10 SOX17 SOX5 SPAG9 SPARC SPARCL1 SPART SPIDR SPMIP4 SPOCK3 SPPL2A SPRR1A SPTBN1 SQOR SRD5A1 SRI SRM SRPX SSBP2 ST3GAL3 STC1 STEAP4 STK38 STOM STON1 STRADB STXBP1 SUCLG1 SUCLG2 SULF1 SULT1B1 SULT4A1 SV2B SVEP1 SVOPL SYN2 SYNCRIP SYNE1 SYNGR3 SYNM SYNPO2 SYT1 SYT11 TACC1 TAF9B TAGLN TAGLN3 TBC1D8B TBL1XR1 TBXA2R TCEAL1 TCEAL3 TCEAL4 TCEAL7 TCF4 TCF7L1 TCIM TDP2 TENT5B TEX11 TFPI TGFB1I1 TGFBR2 TGFBR3 THBD THBS2 THSD7A THY1 TIE1 TIMP2 TIMP3 TINAG TMCO6 TMED6 TMEM100 TMEM109 TMEM131 TMEM135 TMEM158 TMEM170A TMEM178B TMEM200B TMEM255A TMEM43 TMEM47 TMEM91 TMOD1 TMOD2 TMT1B TMTC1 TNFAIP2 TNFAIP6 TNFSF8 TNIK TNPO2 TNS1 TNS2 TOR1AIP1 TPD52 TPM2 TPPP3 TPST1 TRIM14 TRIM2 TRIM25 TRIM31 TRIM68 TRIQK TRMO TRMT112 TRNP1 TRPA1 TRPM6 TSC22D3 TSHZ3 TSPAN18 TSPAN4 TSPAN5 TSPAN7 TSTD1 TTC7B TTPA TTYH2 TUBA1A TUBB TUBB2A TUBB2B TUBB6 TWSG1 TXN UBE2A UCHL1 UEVLD UGP2 UGT2A3 UGT8 UMAD1 USP11 USP13 USP24 USP3 USP30 USP51 VAT1L VAV3 VDAC1 VEGFC VGLL3 VIM VIP VNN2 VSX1 VTA1 VWA5A VWF WDR44 WDR47 WIPI1 WNK1 WWTR1 XKR4 YPEL3 ZBTB16 ZBTB20 ZBTB4 ZBTB47 ZCCHC24 ZDHHC3 ZEB2 ZFP36 ZFP36L1 ZFPM2 ZFTA ZHX2 ZKSCAN1 ZNF106 ZNF124 ZNF326 ZNF362 ZNF385A ZNF443 ZNF503 ZNF512B ZNF536 ZNF606 ZNF77 ZNRF2

Column: DataSheet_1.xlsx-PCa_-_DEGs-Gene_symbol
Genes (1146): AACS ABCC4 ABCE1 ABHD6 ABRACL ACAA2 ACACB ACO1 ACRV1 ACSBG1 ACSF2 ACSL4 ACSM1 ACSS3 ACTA2 ACTR3B ADAM2 ADAMTS5 ADAT2 ADCY5 ADCYAP1R1 ADD1 ADH5 ADRA1A ADSL AFAP1L2 AFMID AGAP6 AGMAT AGPS AHNAK2 AIFM2 AIMP2 AJAP1 AJUBA AKAP12 AKAP19 ALAD ALDH1L2 ALDH3B2 AMACR ANAPC5 ANGPT1 ANGPT2 ANGPTL1 ANK3 ANKRD35 ANKRD42 ANKRD65 ANKRD9 ANO5 ANO6 ANP32E ANTXR1 ANTXR2 ANXA1 ANXA2 AOX1 AP1S3 AP3M1 AP4S1 APC APOC1 APOF ARGLU1 ARHGAP1 ARHGEF12 ARHGEF26 ARLN ARMC6 ARMCX4 ARMH4 ARPP19 ARRB1 ARSJ ASB14 ASB2 ASCL2 ASNS ASPA ASPH ASPN ASXL3 ATG10 ATP11C ATP1A2 ATP2B4 ATP5F1E ATP5MF ATP8A1 ATP8A2 ATRNL1 B3GALNT1 BAG4 BBX BEND5 BICD2 BIRC5 BLM BLNK BMP2 BNIP3L BPHL BRCC3 BRD4 BRIX1 BTD BTF3L4 BUB1B BUB3 BZW2 C12orf75 C14orf39 C2orf15 C2orf72 C3orf70 C5orf34 C8orf88 CA14 CABP4 CACFD1 CACNA1D CALD1 CALM1 CAMK2B CAND1 CAV1 CAV2 CAVIN1 CAVIN2 CBR4 CBX3 CBX6 CBY1 CCAR1 CCDC136 CCDC14 CCDC158 CCDC69 CCDC78 CCDC81 CCDC85A CCN6 CCND2 CCSER2 CD40 CDADC1 CDC37L1 CDC42EP3 CDC42EP4 CDK5R1 CDKN1C CDKN3 CDS2 CELF2 CENPF CENPL CENPU CEP15 CETN2 CFAP300 CFAP61 CFL2 CGREF1 CHD1L CHDH CHMP1B CHRDL1 CHRM3 CHST15 CHST3 CIB2 CIBAR1 CLBA1 CLCN7 CLDN3 CLIC4 CLIP4 CLN5 CLU CLXN CNIH4 CNOT10 CNPY4 CNTN1 COL23A1 COL27A1 COL4A6 COL6A1 CORO1C COX16 CPEB2 CPNE7 CRACR2B CREB3L1 CRIM1 CRISPLD2 CRTAP CSNK1E CSPG4 CSRNP3 CSRP1 CSRP2 CSTF3 CTF1 CWC27 CYB5B CYFIP2 CYLD CYP3A43 CYP3A5 CYRIA CYSRT1 CYTH2 CYTH3 CYTL1 DAAM1 DAAM2 DAB1 DACT1 DAZAP1 DCBLD2 DCHS2 DCT DCTN6 DCUN1D5 DDHD2 DDX19B DDX56 DENND11 DENND2A DENR DHODH DHX32 DIP2A DIPK1B DIRAS2 DIXDC1 DLGAP4 DLX1 DLX2 DMD DNAAF9 DNAH5 DNAJB4 DNAJB5 DNAJC10 DNAJC15 DNAJC2 DNAJC24 DND1 DNMT3A DPH2 DPH3 DPT DPYSL3 DST DSTN DTNA DUS1L DUSP3 DYM DYNC1I2 DYNC1LI2 EARS2 EBF2 ECE2 ECPAS ECRG4 EDN3 EDRF1 EEF2 EFEMP1 EFHC2 EFHD1 EFNA5 EFS EHD2 EHD4 EID3 EIF1B EIF2AK1 EIF3B EIF4E3 EIF4EBP1 EIF4EBP2 ELAPOR2 ELAVL2 ELF4 ELP3 EME2 ENAH ENOX1 ENTPD5 ENTR1 ENY2 EPCAM EPHA5 EPHA7 EPHB1 ERBB3 ERGIC1 ERGIC2 ERVH48-1 ESRP1 ESRRA ETNK2 ETV5 EVC2 EXOC6B EXOSC5 EZH2 F2R FADS2 FAM107A FAM124A FAM13B FAM167A FAM174C FAM20B FAM76A FANCC FARSB FASTKD1 FAT2 FAT4 FBXL5 FBXO17 FBXO25 FBXO30 FBXO32 FBXO9 FERMT2 FEZ2 FGFR1 FGFR2 FGFRL1 FGL1 FHL1 FHL5 FILIP1L FKBP3 FLNA FMN2 FMO5 FNDC4 FOXF1 FOXO1 FRMD6 FST FZD1 FZD7 GAL GARIN1B GART GAS1 GASK1B GATB GATM GCNT1 GCNT2 GDF10 GDPD1 GFOD1 GFUS GJB1 GLDN GLG1 GLIS3 GLMP GLYATL1 GNA11 GNAI2 GNAL GNAO1 GNAZ GNB5 GNL1 GNL2 GOLM1 GPALPP1 GPER1 GPM6B GPR161 GPR173 GPRASP1 GPRC5B GPX3 GRK5 GSTM3 GSTM4 GUSB H2AC17 H2AC25 HACD1 HCFC1 HDLBP HEATR6 HECTD4 HESX1 HEXIM1 HHAT HHIPL2 HIC2 HID1 HIF1AN HIF3A HJURP HK2 HLF HMGCLL1 HMGN4 HMGN5 HNRNPA1 HNRNPD HNRNPDL HNRNPLL HNRNPU HOXA7 HOXC4 HOXC5 HOXC6 HOXD10 HOXD11 HOXD13 HPN HSCB HSH2D HSPB1 HSPB6 HSPB8 HSPD1 HTATSF1 ICA1 ICA1L ID4 IDH3A IDUA IGFBP5 IGFN1 IGSF1 IL17RB IL17RE INMT INSM1 INSYN1 IP6K3 IQGAP1 IQGAP3 IRAG1 IRAK3 ITFG1 ITGA7 ITGA9 ITGB1 ITGB1BP2 ITGB3 ITIH5 ITM2C ITPR1 ITSN1 JAM3 JAZF1 JDP2 JMY KANSL1L KCMF1 KCNAB1 KCNJ3 KCNK3 KCNMB1 KCNMB3 KCNQ5 KCTD9 KIF4A KLF7 KLF8 KLHL24 KLHL36 KLK1 KLK15 KPNA3 KPNA6 LACC1 LAPTM4B LARGE1 LARP1B LARS1 LDB3 LEF1 LGALS3 LIPG LIX1 LIX1L LMNB1 LMO4 LMOD1 LPAR1 LPIN1 LPP LRCH2 LRFN1 LRGUK LRPPRC LRRC34 LRRC61 LRRC8D LSAMP LSM11 LUZP2 LYAR MACIR MACO1 MAF MAGI2 MAL MAMDC2 MAML2 MAMLD1 MANEAL MAP1B MAP1LC3A MAP2K6 MAP3K20 MAPK9 MAPRE1 MAPRE3 MARCHF6 MARCKSL1 MASP1 MATR3 MBD5 MBNL1 MBNL2 MCAM MCRIP2 MDFIC ME1 MEAK7 MECP2 MEF2A METTL26 METTL3 MFN2 MGST3 MIB1 MICAL2 MICOS10 MINDY2 MIOS MISFA MKI67 MKX MLPH MMGT1 MMP16 MMP26 MOB1A MOCS1 MOCS2 MOGS MPL MPP2 MPZL2 MR1 MRAP MRPL17 MRPL44 MRPS16 MRPS2 MRRF MRTO4 MS4A8 MSRB3 MSTO1 MTA3 MTHFD1 MTM1 MTMR7 MYADM MYBBP1A MYH11 MYL5 MYL9 MYLK MYNN MYO10 MYO19 MYO1C MYO1G MYO6 MYOCD MYOF MYORG MYRIP NAALADL2 NACA NANOS1 NAPG NARF NAT1 NAV2 NBL1 NCAPG NCS1 NDC1 NDE1 NDNF NDP NDRG2 NDUFA10 NEBL NEK5 NEXMIF NEXN NFIA NFIC NFKBIL1 NFXL1 NGLY1 NHSL1 NID1 NIPSNAP1 NKD1 NLGN1 NLRP12 NME1 NMRAL1 NNT NOA1 NOB1 NOL8 NONO NOP14 NOX4 NPC1 NPM1 NPR2 NR3C1 NRK NRP2 NSDHL NSMCE1 NTN1 NTRK2 NUDT10 NUDT7 NUP210 NUSAP1 ODAD2 OGA OGFOD1 OGT OLFML2A ONECUT2 OPA1 OPRPN OPTN OXSM P2RX5 P3H4 PA2G4 PAFAH1B1 PAFAH1B3 PAICS PAK1 PAK3 PALLD PALMD PAOX PAQR3 PAQR6 PARD6G PARM1 PARVA PARVB PAWR PBX1 PCDH10 PCDH7 PCDH9 PCDHGB7 PCGF3 PCM1 PCSK5 PCYT1B PDCD11 PDCD2L PDE4A PDE4D PDGFD PDK3 PDLIM5 PDPN PDZRN4 PEG10 PENK PGAP1 PGAP4 PGBD5 PGM5 PGR PGRMC1 PHACTR2 PHF14 PHF19 PHYHIP PHYHIPL PIK3C3 PIN4 PIP5K1B PITPNM2 PJA1 PJA2 PKN1 PKP3 PLAC8L1 PLAGL1 PLCB4 PLCL1 PLD5 PLEKHA7 PLEKHG5 PLEKHH1 PLIN2 PLN PLP2 PLPP3 PLPP7 PML PMM2 PMP22 PNMA1 POLD2 POLR1B POLR2H POLR3GL POPDC2 PPARGC1A PPAT PPIL2 PPM1H PPM1L PPP1R12A PPP1R12B PPP1R14A PPP1R14B PPP1R14C PPP1R2 PPP1R3B PPP1R9A PPP2CA PPP2R3A PRAC1 PRDM5 PRDM8 PRKAA2 PRKACA PRKCB PRKD3 PRKG1 PRNP PROK1 PRR36 PRRX1 PSMD11 PSMD9 PSMG4 PTCHD1 PTEN PTGER2 PTN PTP4A1 PTP4A3 PTPN13 PTPN14 PTPN21 PTRH2 PUS1 PUS7 PWP2 PYCR1 PYROXD2 QKI QSOX2 RAB11FIP2 RAB17 RAB22A RAB26 RAB3GAP1 RAB40A RAB9B RAD9A RALGAPA2 RANGAP1 RAP1A RAP1GAP RBFOX2 RBFOX3 RBM6 RBMS1 RBMS2 RBMS3 RC3H2 RCAN1 RCC1 RCL1 REL REPIN1 REPS2 REST REV3L RGS10 RGS13 RGS7BP RGS9 RHOBTB2 RHOQ RHPN1 RIF1 RIMKLB RIT1 RNASEL RND2 RND3 RNF14 RNF157 RNF180 ROCK2 ROR2 RORC RPAIN RPE65 RPF2 RPL22L1 RPL35A RPL36 RPL39L RPLP0 RPP30 RPP40 RPRD1A RPRML RPS19 RPS21 RPS24 RPS29 RPUSD4 RRAS RRM2 RRP1 RRP9 RSAD1 RSPH3 RSU1 RTF2 RTL5 RTN4 RUVBL1 RWDD1 RXRA S100A16 S1PR2 SAXO6 SCARA3 SCARB1 SCN7A SCRN1 SDC2 SDC4 SEC16A SEC23A SEMA6D SEPTIN7 SERBP1 SERP1 SETBP1 SFXN2 SFXN3 SFXN4 SGCB SGCD SGCE SGCG SGSM3 SH3GLB1 SH3PXD2A SH3PXD2B SHLD2 SHMT2 SIM2 SIN3A SIX4 SLC16A2 SLC16A5 SLC18A2 SLC19A1 SLC22A17 SLC24A3 SLC25A19 SLC25A22 SLC25A27 SLC25A35 SLC25A4 SLC25A45 SLC25A6 SLC27A3 SLC2A4 SLC2A5 SLC35D4 SLC39A14 SLC43A1 SLC45A2 SLC7A1 SLC8A1 SLC9A6 SLFN13 SLFNL1 SLIT1 SLITRK6 SLMAP SMIM10 SMIM10L2A SMKR1 SMPDL3B SMYD4 SNAI2 SNAP25 SNAP29 SNCG SND1 SNN SNRPA SNX2 SNX24 SNX5 SNX7 SORBS1 SORBS2 SOSTDC1 SOWAHA SP3 SP6 SPACA9 SPART SPATA6 SPCS3 SPECC1 SPG21 SPOCK3 SPOP SPPL2A SPPL2B SPRED1 SPTBN1 SPTLC1 SPTLC3 SRARP SRD5A2 SRI SRM SRPX SS18 SSBP2 SSX2IP ST8SIA1 STAC STAMBPL1 STARD4 STAT1 STAT5B STIL STK31 STK36 STX12 STXBP5L SUCLA2 SULT1A1 SV2B SV2C SVIL SYNM SYNPO2 TACC1 TAF1D TAF3 TAF4B TAGLN TAGLN2 TBC1D1 TBC1D30 TBL1X TBL2 TBX1 TCEAL2 TDRD6 TEAD1 TECPR2 TENT5B TFDP2 TGFB2 TGFB3 THBS4 THEM4 THUMPD3 TIMP3 TIMP4 TLE2 TLR3 TM7SF3 TMC5 TMEM106A TMEM106B TMEM127 TMEM132A TMEM139 TMEM144 TMEM154 TMEM184A TMEM231 TMEM252 TMEM35A TMEM43 TMEM45B TMEM47 TMEM64 TMLHE TMPO TMTC4 TNS1 TOR1AIP1 TOR1AIP2 TOR2A TP53INP2 TPCN2 TPM1 TPM2 TPM4 TPX2 TRAF3IP2 TREH TRERF1 TRIL TRIM27 TRIM35 TRIM37 TRIM6 TRMT1 TRNP1 TRO TRPC6 TRPM4 TRPM8 TRPT1 TRUB2 TSEN2 TSHZ3 TSLP TSPAN13 TSPAN18 TSPAN2 TSPAN4 TTBK2 TTC23 TTC28 TTC38 TTC39B TTC7A TUBA4A TUSC3 TUT7 TXNL1 UAP1 UBAP2 UBQLN1 UBXN10 UHRF1 ULK3 UNC80 UPF3A USE1 USP24 UTP25 VAMP3 VAPA VCL VDAC3 VEZF1 VIRMA VIT VPS26B VPS37A VPS37C VSNL1 VSTM2L VSTM4 VWA5A WBP4 WDR12 WDR3 WDR55 WDR77 WDR89 WFDC1 WIPF3 WNK1 WWC3 WWTR1 XPO4 XPOT XYLB YAP1 YARS1 YBX2 YEATS2 YPEL1 ZBTB20 ZBTB4 ZC3H13 ZDHHC11 ZDHHC14 ZDHHC2 ZFR2 ZIC2 ZMYND19 ZMYND8 ZNF154 ZNF25 ZNF276 ZNF277 ZNF284 ZNF286A ZNF30 ZNF395 ZNF483 ZNF511 ZNF516 ZNF577 ZNF614 ZNF711 ZNF721 ZNF736 ZNF783 ZNF853 ZSCAN16 ZYG11B
